Paper: PMC12104003
Source: Rummagene, which extracts columns of genes from supplementary tables. Genes are given as human symbols even where the study used another organism, and not in the table's order.

Column: v1.xml-Table_3-Gene
Genes (38): ADGRE1, ANO1, ATP2A3, CD209, CDH26, CDK15, CFAP54, COL1A2, COL4A3, COL6A3, CP, CRISP2, CRTAC1, DCHS2, F13A1, HMCN2, ITGA2B, LILRA5, MAPT, MASP1, MUC16, NICOL1, NLRP12, NPC1L1, NPR1, NRIP2, NRXN2, OLR1, OSR2, SCUBE2, SELP, SGIP1, SHOC1, SLC26A4, SPON1, STAB1, TAS1R2, TENM3

Column: v1.xml-Table_4-Gene
Genes (24): ANO1, ATP13A5, CCL26, CD163, CDH26, DPP4, F13A1, FAP, GLDC, KCNJ2, LOX, LRRC20, LTF, MRC1, OLFML2B, PRRX1, SFTA2, SGIP1, SLITRK4, SLURP2, SPINK7, SPRR2A, TMEM37, TP53INP2
